Source: Rummagene, which extracts columns of genes from supplementary tables. Genes are given as human symbols even where the study used another organism, and not in the table's order.

Genes (472): TOMM70, NPM1, C1orf116, NELFE, ZC3H13, ABI1, MAPT, ZNF185, VAMP4, GORASP2, EIF4EBP2, STK3, DPF2, LMO7, PRRC2A, EHBP1, COPB2, FOXA1, CNOT12, SF1, IRAG1, PKP4, GAK, GTF2F1, TPD52, LEMD2, PSMD9, RPS3, SUDS3, SSRP1, AKAP12, MATR3, NOP56, FN1, SF3A1, NAP1L4, SYNPO2, AHSG, CLDN7, MAP1S, CLNS1A, DSP, RFC1, RETREG3, DYNC1LI1, MVP, PPP6R1, PKP3, PLD2, RPS6, KLC2, HSPB6, CAMSAP2, IRF2BPL, TERF2IP, PUM2, RNF139, NOLC1, LSM14A, ESYT2, PTGR1, NCOR2, LSP1, CSTF2, PPP6R3, OTUD4, BCLAF1, LCP1, PPFIBP1, AHNAK2, ARHGAP17, RBM12, DYNC1I2, MTOR, MAPK14, COMT, LRRFIP1, PPL, LMNB1, PKP2, TOX4, CDK12, YJU2, TJP3, ATF2, SF3B2, ITPRID2, PLA2G4A, FAM177A1, PRKAR2B, FGA, AMPD2, SGTA, ACLY, EBAG9, PRKCD, EIF3B, PAK4, AHNAK, USO1, TNS1, RBM15, CLMN, MORC2, RRBP1, SUPT6H, MVB12A, MYO18A, CYBRD1, NSFL1C, ZFYVE19, HSF1, REPS2, HDAC1, LIMA1, ARFGEF2, MAPK1, KRI1, PPP1R12A, LARP1, MISP, USP24, ASAP2, RABL6, CD2AP, ZC3H18, STMN1, TBX2, TRIM28, BZW2, CXADR, PAXBP1, G3BP1, TJP2, FOXK1, CSTF3, PLEKHG3, HUWE1, CEP170B, SLTM, LRRFIP2, CAMSAP3, ARHGEF11, RRP1, MIEF1, ARAP1, KHSRP, EIF4EBP1, FHOD1, PGRMC1, UBR4, SPTBN1, ZC3HAV1, ARMC10, UTP3, HACD3, LAD1, HID1, PHC3, SORT1, JPT1, PIGR, IWS1, PNKP, GPATCH8, BIN2, NIBAN1, SRSF1, REEP4, FCHO2, HDGFL3, FNBP1L, MAP4, PWP1, ADNP, ESF1, CCDC12, SLIRP, RAPH1, ACIN1, TMEM45B, STK4, CTNNA1, HDGF, RIC8A, PPIG, LMNA, KRT8, GTPBP1, PRCC, BAG3, CIC, SKIC2, MTDH, NUFIP2, NPM3, TNC, CTNNB1, NOC2L, PNN, EEF1D, HDAC2, PRPF38A, ZRANB2, ETV6, OSTF1, TRIM24, POLR1F, AK2, SYTL1, HNF1B, PTPRC, TAOK3, TRIP10, PALLD, KTN1, RANBP3, CAD, SERBP1, TOP2B, HDGFL2, CGN, CASC3, MYH11, ABCF1, ERBIN, UBE4B, WFS1, ARFGEF1, SETD1B, SH2D3A, TRA2B, YBX1, DGAT1, KRT19, NCAPG, KLF3, SRRT, SRRM2, STEAP3, PI4KB, ARHGEF37, RFFL, SMARCC1, BRD2, PACSIN2, DYNC1H1, LLGL2, NQO1, ADD3, RBMX, YTHDC1, PDLIM2, PGM1, SQSTM1, PABIR1, STT3B, SLC9A1, NEDD4L, DHX16, STARD10, BYSL, EPB41L1, PRP4K, SAP30BP, SNTB2, OSBP, GFPT1, JUNB, SUN2, MCM2, KLC1, AHCTF1, MCRIP1, SRRM1, CSRP1, PATJ, EIF3C, DOCK7, NUMA1, WDR44, AKAP8, PPIL4, USP10, PRKAR1A, STRIP1, RPLP2, RPLP0, PDCD4, OXR1, BRAF, PHF2, SH3KBP1, SMTNL2, PGM5, IQGAP1, SLC4A2, HNRNPM, PXN, CARHSP1, EIF5B, NDRG1, NUCLEOLIN, KRT7, NAXD, CCDC6, ZDHHC5, ACSS2, ARHGAP12, RAB11FIP1, HSPA4, TBC1D17, ATXN2L, LRBA, EIF2B5, CCNYL1, NDRG2, PDCD5, MAPK3, RSL1D1, ARID1A, PTPN12, KPNA3, MDC1, RBM39, KRT80, RBM7, FARP2, ABCC5, VCL, TAGLN2, DBNL, RIPOR1, UTP18, NCK1, RALY, ZC3H11A, RAVER1, CTPS2, CAPG, TMPO, GPR39, IRF2BP2, ATP2A2, UPK3A, SYTL2, ARID3A, SIPA1, POM121C, GPHN, FBXL20, SACK1H, SRSF9, RBM14, RERE, SORBS3, CHAMP1, NOP58, LASP1, SEC22B, VSIG2, G3BP2, HSP90AA1, PARN, CTTN, HNRNPA3, AGFG1, NIPBL, GIT1, FLNA, CPD, KIAA1217, MAVS, EAF1, SCRIB, C2CD5, PEA15, EHD2, RNF113A, SPTAN1, EVPL, SPAG9, CCNY, PDAP1, GP1BA, FLNB, COBLL1, SCAF1, RAB11FIP5, ITPR3, DENND4C, KRT18, ABLIM1, ZC3H14, NHERF1, PLEKHA6, SEC31A, MFAP1, DKC1, RALGAPA2, ENAH, MRTFA, HSPA12B, PHLDB1, ARGLU1, BAZ1B, RNF20, HTATSF1, TJP1, BCAS1, CCAR2, SMARCC2, LEO1, PLEC, NUCKS1, PDS5B, PDPK1, PDXDC1, TRIP12, LARP7, SEPTIN2, POF1B, AFDN, EIF4B, RBM5, RENBP, ERBB3, PRKAB1, SLC12A6, KLHDC7A, ADD1, DNTTIP2, SSB, UBE2V1, THUMPD1, PTPN3, THRAP3, SMC4, WTAP, KLC3, HNRNPU, IFIH1, PPP1R2, RALBP1, MED1, GSTA3, GATAD2A, EML4, POLR1A, AAK1, PRKAR2A, CLDN4, SMARCA5, HNRNPA1, ZYX, EIF5, RRP8, NACA, FOSL2, EIF4ENIF1, PML, EPN2, EIF4G1, CAMKK2, PCYT1A, NUP98, EIF4G2, RBM10, TPD52L2, ANP32A, PFKL, CANX
Column: pr6c00246_si_002.xlsx-Supplementary_Table_2-Unnamed_73

Paper: PMC13459542
